Gene lists read by software from the paper's tables and supplementary files (Rummagene). Names were converted to human gene symbols, whatever the organism studied; row order is not kept.

Genes (9): ACTB, CXCL10, FLT3, CXCL9, BTLA, CXCR5, NOD2, TLR1, CD83
Column: oncotarget-06-38901.nxml--Target_Gene
Caption: using CbcScript enzyme (CapitalBio), and qRT-PCR was performed using the primers listed in Table **1**  Primer sequences used for quantitative real-time PCRCXCL10BTLACXCR5CXCL9CD83FLT3TLR1NOD2ACTB

Paper: PMC4770745
